Paper: PMC7555998
Gene lists read by software from the paper's tables and supplementary files (Rummagene). Names were converted to human gene symbols, whatever the organism studied; row order is not kept.

Column: ijms-21-06662.nxml--Gene
Genes (6): NANOG, NTRK2, PAX3, PTCH1, SOX2, SOX9
